Paper: PMC5337961
Source: Rummagene, which extracts columns of genes from supplementary tables. Genes are given as human symbols even where the study used another organism, and not in the table's order.

Column: srep43709.nxml--gene
Caption: estimated from logistic regression model. SNPs with P-value less than 0.05 were listed in **Table 3**  Odds ratio and 95% CI of putative risk SNPs (P < 0.05)GCKRTHADAUBE2E2KLF14KCNJ11ADAM30CCNE2MIR548A2HMG20AHMGA2TSPAN8FTOR3HDMLWFS1
Genes (10): ABCC8, ARAP1, GCKR, NCAN, NUCB2, THADA, TM6SF2, TSPAN8, UVSSA, WFS1

Column: srep43709.nxml--Nearest_gene
Genes (13): ADAM30, CCNE2, FTO, GCKR, HMG20A, HMGA2, KCNJ11, KLF14, R3HDML, THADA, TSPAN8, UBE2E2, WFS1

Column: srep43709-s3.xls-homerdata-Unnamed_6
Caption: Supplementary Table S3
Genes (154): ARNT, ATF3, ATF4, ATOH1, BACH1, BACH2, BATF, BCL6, BHLHE40, BMAL1, CDX2, CEBPB, CLOCK, CRX, CTCFL, DDIT3, E2F1, E2F4, E2F6, E2F7, EBF1, EGR1, EGR2, EHF, ELF1, ELF5, ELK1, ELK4, EOMES, EPAS1, ERG, ESR1, ESRRA, ESRRB, ETS1, ETV1, FLI1, FOS, FOXA1, FOXA2, FOXH1, FOXO1, FOXP1, GABPA, GATA2, GATA3, GATA4, GFI1B, GRHL2, HIF1A, HNF1A, HNF4A, HOXA2, HOXA9, HOXB4, HOXC9, HOXD13, HSF1, IRF1, IRF2, IRF4, ISL1, JUN, KLF1, KLF4, KLF5, LHX2, LHX3, MAFA, MAFF, MAX, MAZ, MEF2A, MEF2C, MYB, MYBL1, MYBL2, MYC, MYCN, MYF5, MYOD1, MYOG, NANOG, NEUROD1, NFATC1, NFKB1, NFYA, NKX2-1, NKX2-5, NKX3-1, NKX6-1, NPAS2, NR1H4, NR3C1, NR4A1, NR5A2, OLIG2, ONECUT1, PAX8, PBX3, PDX1, PGR, PHOX2A, PITX1, POU2F2, POU5F1, PRDM1, PRDM14, PRDM9, PTF1A, RARG, RBPJ, RELA, RFX5, RUNX1, RUNX2, SIX1, SMAD2, SMAD3, SMAD4, SOX2, SOX3, SOX6, SP1, SPDEF, SPI1, SREBF1, STAT1, STAT6, TAL1, TBP, TBX20, TBX21, TBX5, TBXT, TCF12, TCF3, TCF7L1, TCF7L2, TEAD2, TEAD4, TFAP2A, TFAP2C, TFAP4, TFCP2L1, THRA, TP63, USF1, USF2, YY1, ZFX, ZNF143, ZNF263, ZNF711

Column: srep43709-s4.xls-table_S4-Unnamed_6; srep43709-s4.xls-table_S4-Unnamed_8
Caption: Supplementary Table S4
Genes (86): AR, BRCA1, CDX2, CEBPA, CEBPB, DUX4, E2F1, E2F4, E2F6, EBF1, EGR1, EHF, ELF1, ELK1, ELK4, ESR2, ESRRA, FLI1, FOS, FOSL1, FOSL2, FOXA1, FOXC1, FOXD1, FOXF2, FOXH1, FOXI1, FOXL1, FOXP1, FOXP2, GATA2, GATA3, HINFP, HNF4A, HNF4G, HSF1, INSM1, IRF1, IRF2, JUN, JUNB, JUND, KLF5, MAFF, MAFK, MAX, MEF2A, MEF2C, NFIC, NFIL3, NFKB1, NFYB, NHLH1, NKX3-1, NR2C2, NR2F1, NRF1, PBX1, POU2F2, REL, RELA, RFX5, RREB1, RUNX2, SOX9, SP1, SP2, SPIB, SREBF1, SREBF2, SRF, SRY, STAT1, STAT3, TCF7L2, TEAD1, TFAP2A, TFAP2C, THAP1, TP63, USF1, USF2, YY1, ZEB1, ZNF263, ZNF354C
